Source: Rummagene, which extracts columns of genes from supplementary tables. Genes are given as human symbols even where the study used another organism, and not in the table's order.

Genes (15): RARA ELAVL3 SRRM1 P2RX1 ENHO PCDHGC3 TBX4 CEP63 STMN2 FZD5 ACYP1 ARL10 CRP PPT1 MYOCD
Column: 12864_2024_Article_10537.nxml-Table_3-mRNA

Genes (10): INSIG1 ELOVL6 HNF4A FABP1 FABP7 SLC2A2 LCAT PDK4 PMP2 SLC2A1
Column: 12864_2024_Article_10537.nxml-Table_4-Gene_name

Genes (8): ELOVL2 PDK4 SLC2A1 LAMP3 FABP1 PMP2 PC LCAT
Column: 12864_2024_Article_10537.nxml-Table_5-mRNA

Paper: PMC11197345
